Source: Rummagene, which extracts columns of genes from supplementary tables. Genes are given as human symbols even where the study used another organism, and not in the table's order.

Genes (59): PURA, MT3, CSNK1G2, MRI1, SNRNP25, ONECUT2, COX6A1, ALPL, KHK, SEC61G, SAP18, NME2, HSCB, HRAS, TMEM223, SNRPF, H4C2, OLIG2, UQCR10, ZFP36L2, NEDD8, QPRT, MARCKSL1, SERF2, MRPL12, NME4, USP2, MANF, H3C15, KCTD12, NDUFB10, CHCHD10, PFDN1, INAFM2, RPS27, MNT, PIGBOS1, MYL6, SVBP, IRF2BP2, ZFP36L1, POLR2F, POLR2L, ATP5ME, TIMM13, NDUFB9, ID4, NDUFB6, CAMK2N2, RPS29, H4C4, EVA1B, MT-ND6, MCRIP2, RPS28, OST4, HYPK, NICN1, HHEX
Column: 12711_2023_834_MOESM13_ESM.xlsx-a-Unnamed_7
Caption: and 36 hub genes in the MEmagenta module for duodenum mucosa (see Additional file **13**)  Additional file 13: Table S12. WGCNA hub genes of the OXPHOS-modules for daily feed intake (a) and residual feed intake (b)

Genes (265): NDUFA2, SRA1, PEAK1, NDUFA7, RPL22, TUBA1A, NDUFB9, NDUFB10, NPPC, RPL24, RPL39L, ZFP36L2, PSMD10, POLR2L, SLC43A3, MRPL55, GIMAP1-GIMAP5, MT-CYB, ARPC2, SAP18, NDUFB5, RBM14, H4C2, PHYKPL, RPS26, PIGBOS1, VSTM2L, NUDT3, NDUFB2, AMT, CST3, RPS19, MT3, CDK2AP2, USP2, NDUFA1, KHK, BASP1, ATP5MF, LAMTOR1, GATA6, PACSIN1, B4GALT3, PRKRIP1, NDUFB4, TNS2, APLN, NAA38, NDUFS7, YBX1, ARHGDIG, INHBE, MRPL12, H4C4, NACA, USF1, MRPL35, PFDN1, MRPL2, RPS13, NDUFS5, DNAJC1, BRD2, SDC3, APOF, ATOX1, IRX1, UQCRQ, MNT, RPL38, SVBP, H3C15, ELOF1, CDC37, MT-CO3, HRAS, CAMK2N2, COA3, ROMO1, TOMM6, RPL35A, SSBP4, NME4, QPRT, COX5A, COX17, MARCKSL1, PURA, MT-ND6, FOXA2, JUND, HSCB, SNRNP27, NDUFA6, UBE2M, CSNK1G2, RPS24, H2AZ2, BANF1, NDUFS6, RPS27, CHCHD10, LEAP2, UQCRHL, MRI1, CEBPB, FA2H, SERF2, ATP5MG, NICN1, MT-ND4, DAZAP2, GOLIM4, PAF1, RAC1, TAF10, CRIP1, VPS72, NDUFS8, MT-ATP6, SNRPF, MT4, PDZK1IP1, HMGA1, NCOR2, INAFM2, ILF3, RAD23A, BCKDHA, IER5L, OLIG2, PABPN1, RPS20, COX7C, NEMF, RPL22L1, NDUFB8, MANF, LAMB3, ATP5F1E, MAF1, MRPS16, POLR2F, WNT7A, TADA2A, TP53INP2, MT-ND1, LSM1, ZFP36L1, RPL32, SNPH, COMTD1, GTF3C6, RPL21, SF3B5, PREB, CEBPD, TIMM50, MRPL18, UBL5, RPS29, TIMM10, MAGOH, KCTD12, HDGF, MFSD2A, OST4, ID4, ATP5ME, PRR15L, NDUFA11, PRELID1, NME2, MRPS5, NDUFV3, FCER1G, CHURC1, RPL29, H3C8, IRF2BP2, MT-ND4L, RPS23, HYPK, PIN4, RPL27, ATP5IF1, SEC61G, TMUB1, MED11, ANAPC15, ID2, UQCR10, OTUB1, ONECUT2, RILPL2, MSRB1, MT-ATP8, IER5, TPM2, BRD4, NDUFB7, PDAP1, CNPY3, TMEM223, BOLA3, BUD31, TIMM13, FKBP1A, EVA1B, SOX9, NRN1, PNN, WBP1, RPL36A, FOXG1, NEDD8, CDK5R1, MT-ND3, DBN1, SNCG, MRPS18C, BUD13, RBM8A, MRPL43, NDUFB6, BLOC1S1, PRPF38B, HNRNPAB, SF3B4, ONECUT1, SDHAF2, ENHO, ZNF609, NFIC, ZCCHC24, MLXIPL, UBALD2, NKX2-2, CSPG5, H3C10, NR2F1, COX6A1, CYB561A3, PTK2B, RPS28, NUDT1, CBX1, BHLHE41, HHEX, IGFBP2, RPL35, HNRNPA1, TUBA4B, PTMA, RPL23, RERE, MCRIP2, AOC1, MAF, SLIRP, SNRPC, SC5D, SNRNP25, ALPL, MYL6
Column: 12711_2023_834_MOESM13_ESM.xlsx-b-Unnamed_7

Paper: PMC10559425
